Paper: PMC7691441
Gene lists read by software from the paper's tables and supplementary files (Rummagene). Names were converted to human gene symbols, whatever the organism studied; row order is not kept.

Column: mmc2.xlsx-S1D-Table_ST1D_Mutation_enrichment_analysis_in_patients_with_differential_responses_to_immune_checkpoint_blockade
Caption: with immune checkpoint blockade as part of the CheckMate-038 clinical trial (NCT01621490; Figure S1; **Table S1**)  Table S1. Genomic, Transcriptomic, and T Cell Receptor Analyses(A) Summary of clinical and tumor sample characteristics. Related to Figures 1 and S1. (B) Somatic Sequence Alterations. Related to Figures 1, S2, and S3. (C) Expressed Single Base Substitutions. Related to STAR Methods. (D) Mutation enrichment analysis in patients with differential responses to immune checkpoint blockade. Related to Figure 1. (E) Somatic Focal Copy Number Alterations. Related to Figure 1 and STAR Methods. (F) Tumor Aneuploidy Analyses. Related to Figures 1 and S5 and STAR Methods. (G) Genomic variation of antigen presentation machinery. Related to Figure 2. (H) Summary of TCR Sequencing Analyses. Related to STAR Methods. (I) TCR Repertoire Analysis. Related to Figure 3. (J) Non parametric correlations among relative immune cell subsets abundance from RNA-seq deconvolution and TCR features. Related to Figure 5. (K) Non parametric correlations among key genomic, transcriptomic and TCR characteristics. Related to Figure 6. (L) Immunoglobulin fusions (RNaseq). Related to Figure 4. (M) BCR Analysis. Related to STAR Methods. (N) Multivariable Cox Proportional Hazards Regression Analysis. Related to Figure 6. (O) Summary of Next-Generation Sequencing Analyses. Related to STAR Methods. (P) Summary of RNA Sequencing Analyses. Related to STAR Methods
Genes (27): AAMDC ABCA12 ADAMTS6 ANK3 CDH7 CLNS1A DNAH5 DSG4 ERBB4 EYS FSIP2 GRIN2B INTS4 KCTD14 LRP1B MYH2 NDUFC2 NDUFC2-KCTD14 PAPPA2 PIEZO2 PXDNL RSF1 SI SLC12A5 SORCS3 SYCP1 THRSP

Column: mmc2.xlsx-S1E-Unnamed_1
Genes (914): AAMDC ABHD15 ACER3 ACOT1 ACOT2 ACP7 ACTN3 ACTN4 ACY3 ADAM19 ADAMTS17 ADAMTSL1 AGAP1 AHNAK AHSG AIP ALDH1A3 ALDH3B1 ALDH3B2 ALG8 ALKBH6 AMN1 AMOTL1 AMPD1 AMZ2 ANAPC15 ANGPTL5 ANKRD11 ANKRD13B ANKRD13D ANKRD30BL ANKRD49 ANO1 AP2A2 APC APIP APLP1 APOL1 APOL2 APOL3 APOL4 AQP11 ARAP1 ARF1 ARFGEF1 ARHGAP11B ARHGAP33 ARHGAP42 ARHGEF17 ARID2 ARRB1 ARSG ASB7 ASCL2 ATG16L2 ATP13A1 ATP4A ATP5ME ATXN7 B3GNT6 B4GAT1 BBS1 BCAS2 BCAT1 BDH1 BECN2 BHLHE41 BICD1 BIRC2 BIRC3 BMI1 BPTF BRMS1 BRSK2 BTNL3 BTNL8 C11orf21 C11orf24 C11orf86 C11orf97 C17orf58 C19orf33 C1orf35 C2CD3 C3orf38 C4A C4B C4B_2 C5 C5orf52 CABP2 CABP4 CAPN12 CAPN5 CAPNS1 CAPRIN2 CARNS1 CATSPER2 CATSPERG CCDC134 CCDC82 CCDC87 CCDC91 CCER2 CCND1 CCS CD151 CD248 CD44 CD79B CDK11A CDK11B CDK2AP2 CDKN2A CDKN2B CEND1 CENPM CEP126 CEP57 CERS3 CFAP300 CFAP52 CFHR1 CFHR3 CGGBP1 CHADL CHID1 CHKA CHMP2B CHORDC1 CHRD CHRDL2 CHSY1 CILP2 CKMT1B CLCF1 CLINT1 CLIP3 CLNS1A CLPB CLPTM1L CNIH2 CNTN2 CNTN5 CNTNAP3B CNTRL COA4 COMMD3 COMMD3-BMI1 COPS5 CORO1B CORO6 COX6B1 COX7A1 CPA6 CPLX1 CPT1A CRACR2B CROCC CRYGS CSDE1 CSH1 CSH2 CSHL1 CSPP1 CTBP1 CTSD CTSF CTTN CWC15 CYFIP2 CYP21A2 CYP2A6 CYP2A7 CYP2D6 CYP2D7 DCN DCP1A DCUN1D5 DDX11 DDX42 DDX5 DEFB103A DEFB103B DEFB104A DEFB104B DEFB105A DEFB105B DEFB106A DEFB106B DEFB107A DEFB107B DEFB108B DEFB109B DEFB110 DEFB112 DEFB113 DEFB114 DEFB4A DEFB4B DENND2C DENND5B DEPP1 DEUP1 DGAT2 DGKG DGKQ DHCR7 DIP2C DISC1 DLL3 DMBT1 DMKN DMRTA1 DNAI7 DNAJB11 DNAJB13 DNM1L DPF1 DPP3 DRC9 DSTYK DUSP22 DUSP8 DYNC2H1 ECH1 EFNA5 EID2 EID2B EIF3C EIF3K EIF4A2 EMB EMSY ENAH ENDOD1 EPHX1 ERGIC2 ERN1 ETFBKMT ETFRF1 ETV2 ETV5 EXO1 FADD FAM168A FAM53A FAM76B FAM90A10 FAM90A7 FANCA FAR2 FAT3 FBXL17 FBXO17 FBXO27 FCGBP FCGR2C FCGR3B FCHSD2 FETUB FFAR2 FGD4 FGF19 FGF3 FGF4 FGFR3 FGFRL1 FNDC9 FOCAD FOLR1 FOLR2 FOLR3 FREY1 FRMD1 FTSJ3 FUT4 FYTTD1 GAB2 GAK GAL GAPDHS GARIN3 GATD1 GCNT2 GDPD4 GDPD5 GGN GH1 GH2 GIT1 GJC2 GMFG GMIP GNG4 GOLGA6L1 GOLGA6L22 GOLGA6L6 GOLGA8H GPA33 GPR152 GPR83 GRK2 GRM5 GSTP1 GSTT1 GSTT4 GTF2H2 GTSE1 GUK1 H2AC25 H2BC26 H3-4 H3-5 HACD4 HAUS5 HCST HEATR4 HFE HLA-DQA1 HLA-DQB1 HNRNPL HP HRG HSPB6 IBA57 ICAM2 IDUA IFITM10 IFNA1 IFNA10 IFNA13 IFNA14 IFNA16 IFNA17 IFNA2 IFNA21 IFNA4 IFNA5 IFNA6 IFNA7 IFNA8 IFNB1 IFNE IFNG IFNL1 IFNL2 IFNL3 IFNL4 IFNW1 IFTAP IGF2 IGFLR1 IGFN1 IGHMBP2 IL22 IL26 ILDR2 INPPL1 INS INS-IGF2 INTS4 IPO8 IRAG2 IRF4 IRS2 ITIH1 ITIH3 ITIH4 ITK IZUMO1R JMJD7 JMJD7-PLA2G4B JRKL KANSL1 KATNAL2 KCNE3 KCNK6 KCTD14 KCTD21 KDM2A KDM4D KDM4E KIF25 KIR2DL4 KIR2DS4 KIR3DL1 KIRREL2 KLC2 KLHDC8A KLHL35 KLHL42 KLHL9 KLRC2 KMT2B KMT5B KNG1 KPNA2 KRAS KRTAP5-1 KRTAP5-10 KRTAP5-11 KRTAP5-2 KRTAP5-3 KRTAP5-4 KRTAP5-5 KRTAP5-6 KRTAP5-7 KRTAP5-8 KRTAP5-9 KRTDAP L3MBTL2 LBR LCE3B LCE3C LEFTY1 LEFTY2 LEMD1 LGALS4 LGALS7 LGALS7B LGALS9C LILRA3 LIN37 LINS1 LIPT2 LMLN LMNTD1 LOC391322 LPAR2 LPCAT1 LRATD2 LRCH3 LRFN1 LRFN3 LRFN4 LRP5 LRRC32 LRRK1 LRRN2 LSM11 LSP1 LTO1 LUM LYSMD4 LYST MAEA MAEL MAML2 MANSC4 MAP10 MAP1LC3C MAP4K1 MAP6 MAPK8IP1 MAPKBP1 MDM4 MED29 MEF2A MGA MILR1 MLLT3 MMP1 MMP10 MMP12 MMP13 MMP20 MMP27 MMP3 MMP7 MMP8 MOB2 MOGAT2 MRE11 MRGPRD MRGPRF MRGPRG MRPL11 MRPL21 MRPL23 MRPL36 MRPL48 MRPL55 MRPS12 MRPS35 MTAP MTMR2 MTNR1B MUC2 MUC4 MUC5AC MUC5B MUC6 MUSTN1 MYC MYEOV MYH9 MYL5 MYO7A NAALAD2 NACA NADK NADSYN1 NAGA NAIP NARS2 NCCRP1 NDUFA13 NDUFA6 NDUFC2 NDUFC2-KCTD14 NDUFS6 NDUFS8 NDUFV1 NEU3 NF1 NFKBIB NFKBID NIPAL4 NKX1-1 NOX4 NPAS4 NPHS1 NPIPA1 NRAS NTPCR NUAK2 NUDT8 NUP107 OBSCN OMP OR11H12 OR11H2 OR13A1 OR2AT4 OR2T10 OR2T11 OR4C11 OR4C6 OR4F15 OR4F6 OR4K1 OR4K2 OR4K5 OR4M1 OR4M2 OR4N2 OR4N4 OR4P4 OR4Q3 OR4S2 OR52N5 OVCH1 OVOL3 P2RY2 P2RY6 P4HA3 PAAF1 PAF1 PAK1 PAK4 PANO1 PARP8 PBX4 PC PCDHA1 PCDHA10 PCDHA2 PCDHA3 PCDHA4 PCDHA5 PCDHA6 PCDHA7 PCDHA8 PCDHA9 PCDHB7 PCDHB8 PCGF3 PCSK6 PDE2A PDE6B PDHX PDPR PDXDC1 PECAM1 PELI3 PGM2L1 PGR PHETA2 PHOX2A PIDD1 PIGG PIK3C2B PIP4K2A PITPNM1 PIWIL4 PKP2 PLEKHB1 PLEKHG2 PLS1 PNPLA2 POGK POLD3 POLD4 POLG2 POLR2H POLR2I POLR2L POTEB POTEB2 POTEB3 POTEG POTEM POU1F1 POU5F1B PPFIA1 PPIC PPME1 PPP1CA PPP1R14A PPP1R15B PPP1R42 PPP6R3 PREX2 PRIM2 PRKAR1A PRKCD PROB1 PRODH2 PROSER3 PRR23D1 PRR23D2 PRR29 PSENEN PSMC5 PSMD6 PSMD8 PTEN PTHLH PTPRCAP PYCR2 RAB14 RAB1B RAB23 RAB6A RAD9A RAG2 RANGAP1 RAP1B RASGRP4 RASSF4 RASSF8 RBBP5 RBM14 RBM14-RBM4 RBM4 RBM42 RBM4B RCE1 RELT REP15 RESF1 RFC4 RFT1 RHD RHOD RHOU RIN1 RINL RNF169 RNF187 RNF212 RNLS RPL35A RPLP2 RPS16 RPS3 RPS6KB2 RPTN RRP7A RSF1 RSPH14 RUBCN RYR1 S100A10 S100A11 SAMD4B SARS2 SASH1 SAXO6 SBSN SCN4A SDHAF1 SELENOS SELENOV SERF1A SERF1B SERHL2 SERPINH1 SESN3 SFMBT1 SHANK2 SHISA8 SIGLEC14 SIKE1 SINHCAF SIPA1L3 SIRT2 SLBP SLC16A6 SLC1A2 SLC25A22 SLC26A1 SLC35E2B SLC35E3 SLC36A4 SLC49A3 SLC6A3 SLCO2B1 SMARCD2 SMCO4 SMDT1 SMIM45 SMN1 SMN2 SNRPA1 SNX24 SOX30 SPAG11A SPAG11B SPAG6 SPATA31A6 SPATA6L SPCS2 SPG7 SPINT2 SPIRE2 SPON2 SPRED3 SPTBN2 SREBF2 SRP9 SRSF8 SSH2 SSH3 SSPN STARD10 STIMATE STIMATE-MUSTN1 STRC SULT1A1 SULT1A2 SUPT5H SYCN SYNE4 SYT10 SYT12 SYT8 TACC3 TADA1 TAFA5 TALDO1 TARP TARS3 TBC1D10C TBCB TBCCD1 TBX10 TCF20 TCF24 TCF25 TCHH TCHHL1 TCIRG1 TENM4 TERT TESMIN TEX2 TFAP2B TFAP2D TH THAP12 THAP8 THG1L THPO THRSP TIMM50 TKT TM2D3 TMCC2 TMEM123 TMEM129 TMEM134 TMEM147 TMEM151A TMEM175 TMEM236 TMEM63A TMEM72 TMEM81 TMPRSS11E TMTC1 TNFRSF13C TNNI2 TNNT3 TNXB TOLLIP TOP6BL TP53I13 TP53TG3 TP53TG3B TP53TG3C TP53TG3D TPBGL TPCN2 TRA2B TRAF1 TRIM11 TRIM17 TRIM49 TRIM49C TRIM49D1 TRIM49D2 TRIM64 TRIM64B TRIM77 TRPC6 TSKU TSLIG3C TSNAX TSPAN11 TSPAN32 TSPAN4 TUBB8 TYR TYROBP U2AF1L4 UBTFL1 UCP2 UCP3 UGT1A10 UGT1A6 UGT1A7 UGT1A8 UGT1A9 UGT2B17 UNC93B1 UPK1A USP15 USP17L3 USP17L8 USP35 UVRAG UVSSA VGLL3 WBP2NL WDR62 WDR87 WIPI1 WNT11 WNT3A XRRA1 YAP1 YARS2 YIF1A YIF1B YJEFN3 ZBTB32 ZC3H7B ZDHHC24 ZFP14 ZFP30 ZFP36 ZFP82 ZMYND11 ZNF101 ZNF14 ZNF141 ZNF146 ZNF22 ZNF260 ZNF345 ZNF382 ZNF383 ZNF420 ZNF461 ZNF518B ZNF527 ZNF529 ZNF540 ZNF565 ZNF566 ZNF567 ZNF568 ZNF569 ZNF570 ZNF571 ZNF573 ZNF585A ZNF585B ZNF595 ZNF607 ZNF654 ZNF705B ZNF718 ZNF721 ZNF732 ZNF790 ZNF793 ZNF827 ZNF829 ZNF850 ZNF875 ZNF92
